Gene lists read by software from the paper's tables and supplementary files (Rummagene). Names were converted to human gene symbols, whatever the organism studied; row order is not kept.

Genes (6): CD38, XIAP, KIT, CD163, CEACAM8, NCAM1
Column: 432_2022_4476_MOESM1_ESM.docx-0-Antibody
Caption: Supplementary Figure 1 Representative pictures of immunohistochemical stainings with (a) XIAP (left: negative, right: positive), (b) CD3 (left: low, right: high), (c) CD38 (left: low, right: high), and (d) CD66b (left: low, right: high). Scale bar: 50 µm. Table 1 Detailed antibody information. A: appendix vermiformis, T: tonsilla palatina Table 2 Multivariate cox regression for the patient subgroup with a high CD38 infiltration (plasma-cell rich). P-values below 0.05 are marked in bold (DOCX 732 KB)

Paper: PMC10356682
